Gene lists read by software from the paper's tables and supplementary files (Rummagene). Names were converted to human gene symbols, whatever the organism studied; row order is not kept.

Genes (9): FAU HTR1E RPS23 RPS24 RPS25 RPS26 RPS27 RPS28 RPS29
Column: Supplemental_Materials.pdf-1-S21

Genes (5): RPS16 RPS26 RPS27 RPS28 RPS29
Column: Supplemental_Materials.pdf-3-S15

Paper: PMC11444180
